Paper: PMC12076972
Source: Rummagene, which extracts columns of genes from supplementary tables. Genes are given as human symbols even where the study used another organism, and not in the table's order.

Column: 12885_2025_Article_14231.nxml-Table_1-Gene_Name
Genes (6): TSHR, SRC, GAPDH, SLC5A5, CASP3, HSP90AA1

Column: 12885_2025_Article_14231.nxml-Table_2-Gene
Genes (9): GRB2, EGFR, VEGFA, IL2, STAT3, HSP90AA1, CASP3, SRC, FGF2
